Paper: PMC7427325
Gene lists read by software from the paper's tables and supplementary files (Rummagene). Names were converted to human gene symbols, whatever the organism studied; row order is not kept.

Column: mmc6.xlsx-TNF_signalling-RefCDS_Gene
Caption: See also Figure S5 and Tables S4, S5, and **S6**  Table S6. Gene Sets and Pathways Used in the dNdS Analysis, Related to Figure 6Genes linked with colorectal cancer or pan-cancer or in pathways with a role in the pathogenesis of inflammatory bowel disease as defined in REACTOME
Genes (44): CLIP3, BAG4, TRADD, BIRC3, IMP4, TRAF2, TAX1BP1, CASP8, UBB, USP4, TNFAIP3, TAB3, CHUK, RNF31, SHARPIN, TAB1, TRAF1, SMPD2, ADAM17, FADD, IKBKG, SERPINI2, OTUD7B, MAP3K7, RBCK1, BIRC2, UBC, OTULIN, CYLD, NSMAF, TNFRSF1A, TAB2, USP2, TNF, IKBKB, UBA52, MADD, USP21, SMPD3, XIAP, RIPK1, RACK1, RPS27A, SPPL2A

Column: mmc6.xlsx-TNFR2-RefCDS_Gene
Genes (100): PSMB6, TNF, TNFSF18, PSMD2, UBA52, PSMD10, PSMA7, PSMA3, PSMB11, PSMC1, PSMD13, TNFRSF17, PSMB1, PSMD11, PSMD3, PSMB5, CD40, PSMB9, TNFSF14, TNFRSF11B, FASLG, PSMC4, PSMD7, PSMD5, TNFSF9, BIRC3, UBE2M, UBC, PSMA2, FBXW11, TNFRSF9, EDARADD, TNFRSF1B, CHUK, TNFSF11, CD70, TRAF2, TNFRSF1A, TNFRSF25, PSMF1, BIRC2, RELB, TNFRSF12A, CUL1, PSMD14, PSME4, EDA, PSMB10, CD40LG, NFKB2, TNFRSF18, PSMA4, UBB, PSMA1, TNFSF12, PSMD9, PSME1, TNFSF13B, PSMB4, TNFRSF13B, PSMD1, SEM1, SKP1, TNFSF15, PSMD4, TNFRSF8, PSMB7, LTBR, TNFSF8, PSMC3, TNFSF13, PSMC5, LTA, TNFRSF14, TNFRSF6B, BTRC, RPS27A, UBA3, PSMD8, PSMC6, PSMA6, LTB, PSMB3, PSMB2, PSME2, TNFRSF4, PSMD12, TNFRSF11A, PSMA8, TNFSF4, TRAF3, TNFRSF13C, PSMC2, CD27, EDAR, PSMA5, PSMB8, PSME3, EDA2R, PSMD6

Column: mmc6.xlsx-IL6-RefCDS_Gene
Genes (27): DUSP16, STAT1, JAK1, IL6, MAP2K1, CBL, DUSP1, DUSP9, DUSP10, SOCS3, DUSP4, PTPN11, IL6ST, DUSP8, STAT3, DUSP5, MAPK1, CDK1, JAK2, DUSP2, PEA15, DUSP6, TYK2, MAPK3, IL6R, DUSP7, MAP2K2

Column: mmc6.xlsx-cytokines_broad-RefCDS_Gene
Genes (312): PSMC1, MAPK14, PSMD7, PSMD6, TRAF1, PTGS2, IL17RE, IFNL1, ADAM17, PSMB6, IL6R, TGIF2, MADD, DUSP4, PSMF1, USP4, TFDP2, IKBKB, FOS, EDA, MEF2A, STAT4, TNFRSF8, PSMA4, TRAF3, TNFSF15, TYK2, SP1, PSMB7, RNF31, PSMB8, TNFRSF4, USP21, PSMB9, IL36G, IL12B, IL1RAP, USP9X, TNFRSF14, PSMD12, TNFSF13, MAPK8, UBA3, WWTR1, RBCK1, MAP2K2, RNF111, P4HB, IFNGR2, PSMD11, NOD2, IL17F, TNFSF13B, FBXW11, UBE2V1, MAPK10, SMAD4, JUNB, SOCS1, RPS6KA5, PSMC4, DUSP10, TRIM33, DUSP2, SNW1, MAPK9, TNFRSF17, PPP2R1A, SKI, PSMA8, BIRC2, RPS6KA1, CD27, OTUD7B, PSMA2, TGFB1, CCNC, PSMD14, IL36B, RPS6KA2, IL23R, TNIP2, IL17RB, CREB1, EDA2R, TGFBR2, IL10RA, CD40LG, UBE2D1, VRK3, UBC, PSMA3, ATF2, CLIP3, CAMK2D, NEDD8, BAMBI, TNFSF9, NEDD4L, PMEPA1, TNFSF14, CAMK2A, USP15, TNFSF8, TFDP1, NFKB2, PSMB1, RIPK1, PSMA5, MAPKAPK3, OTULIN, RBL1, TAX1BP1, PSME3, XPO1, DUSP5, TNFRSF11A, IL10, PPP1CB, SERPINE1, IL38, IL17A, PSMA6, PSMC3, ATF1, CCNK, TNFSF4, PSMD9, PSMB3, PEA15, DUSP8, MAP2K1, TNFAIP3, CAMK2G, PSMC5, SPPL2A, LTBR, CDK1, SKIL, MAPK11, DUSP7, SUMO1, UCHL5, XIAP, TRAF6, TNFSF11, LTB, PARP1, CDKN2B, SMPD2, PPP1CC, DUSP3, SHARPIN, IL17C, MAPK7, MEF2C, MEN1, MAPK3, TNFRSF12A, TAB3, CUL1, LTA, STAT3, PARD6A, JAK1, NSMAF, EDAR, SMURF1, CDK8, CGN, PSMA1, IRAK2, TNFRSF11B, E2F5, CCNT2, STAT1, TNFRSF18, F11R, TNFRSF13C, PSMC6, JUN, SOCS3, CD70, USP2, PPM1A, PSME1, PSME4, UBA52, SKP1, PPP2CA, CAMK2B, HDAC1, IL23A, FURIN, FASLG, PSMD8, STRAP, MAP2K7, SMURF2, CDK9, TNF, IL36RN, IL25, PSMD1, MTMR4, NFKB1, FKBP1A, PSMD13, DUSP1, IL22RA1, PSME2, PSMB5, PSMB11, PPP2R5D, PSMB10, CYLD, STUB1, TNFRSF1A, CD40, NOD1, TRAF2, PTPN6, BAG4, MAP3K8, IL17RC, TAB1, MAP3K7, PSMD4, SEM1, TNFSF12, TNFRSF25, ELK1, IL6ST, TNFRSF6B, IL10RB, PSMA7, RHOA, PPP1R15A, SMAD7, CCNT1, PTPN11, TAB2, CBL, TNFRSF9, EDARADD, RPS27A, PRKCD, PIAS1, TNFRSF1B, IFNGR1, TGFBR1, IFNG, E2F4, IRAK1, SMAD2, ZFYVE9, PSMD10, IL12RB1, SERPINI2, RELB, RIPK2, IL36R, DUSP6, CHUK, MAPK1, PTPN1, MAP2K6, ARHGEF18, CASP8, ATP1B4, DUSP16, PRKCZ, IMP4, RACK1, PPP1CA, BIRC3, SMAD3, TRADD, RPS6KA3, PSMD5, TNFRSF13B, PSMC2, UBE2M, UBE2D3, PARD3, JAK2, FADD, NCOR2, UBB, PSMB2, IFNLR1, MAPKAPK2, PPP2R1B, NCOR1, TNFSF18, DUSP9, PPP2CB, PSMD2, IKBKG, IL22, IL17RA, MAP2K3, MAP2K4, SMPD3, UBE2N, TGIF1, IL6, IL36A, PSMB4, BTRC, MYC, PSMD3

Column: mmc6.xlsx-cytokines_broad-Reactome_Alias
Genes (5): SPPL2B, FASLG, RACK1, OTULIN, SEM1

Column: mmc6.xlsx-TGFb-RefCDS_Gene
Genes (73): CCNC, ATP1B4, SP1, ZFYVE9, TGFBR2, NCOR2, SMAD2, FURIN, PPP1CC, UBE2D1, STUB1, UBE2M, USP9X, PRKCZ, PPP1CB, MYC, NEDD8, PPP1R15A, TGFBR1, RBL1, CDK9, CGN, E2F5, RNF111, MEN1, HDAC1, CBL, SMAD4, TGIF1, SKI, PARP1, TRIM33, PMEPA1, MTMR4, FKBP1A, PPP1CA, NCOR1, UBA52, SMAD7, TFDP2, JUNB, UBE2D3, F11R, WWTR1, UBB, UCHL5, CCNT1, XPO1, PPM1A, TGFB1, TFDP1, STRAP, UBC, RHOA, SNW1, PARD6A, PARD3, CDKN2B, ARHGEF18, USP15, CDK8, SMURF2, SKIL, TGIF2, SERPINE1, NEDD4L, CCNT2, RPS27A, SMAD3, SMURF1, BAMBI, E2F4, CCNK

Column: mmc6.xlsx-IL17-RefCDS_Gene; mmc5.xlsx-D_IL17_mutations-Supplementary_Table_6D_Mutations_in_the_IL17_pathway_found_in_the_IBD_cohort
Genes (71): MAPK9, SKP1, NOD2, CHUK, RPS6KA2, DUSP7, MAP2K7, TAB1, PPP2CA, TRAF6, MAPK1, IL17RA, TAB3, FBXW11, CUL1, RIPK2, RPS6KA1, MAP2K6, DUSP6, MAP3K7, MAP2K4, UBE2V1, MAP2K1, IRAK2, IL17RC, PPP2R1B, MAPK3, BTRC, PPP2R5D, MAPKAPK2, MAPKAPK3, ELK1, IL17RB, IKBKG, MEF2A, IL17RE, IKBKB, MAPK10, CREB1, MAPK14, DUSP3, NFKB1, PPP2CB, VRK3, PPP2R1A, IRAK1, RPS27A, MAPK7, MAPK11, IL25, ATF1, FOS, MAPK8, IL17C, TNIP2, JUN, IL17A, MAP3K8, RPS6KA5, DUSP4, UBE2N, UBA52, MEF2C, NOD1, MAP2K3, ATF2, TAB2, RPS6KA3, IL17F, UBB, UBC

Column: mmc6.xlsx-TLR-RefCDS_Gene; mmc5.xlsx-E_TLR_mutations-Supplementary_Table_6E_Mutations_in_the_TLR_pathway_found_in_the_IBD_cohort
Genes (153): IKBKB, UBE2N, UBC, TLR8, TRAF3, PPP2CB, ATF1, PPP2CA, TLR3, NKIRAS1, FGG, CUL1, RPS6KA5, CNPY3, FOS, SFTPD, MEF2C, DUSP3, CTSB, FBXW11, CTSS, SFTPA1, NKIRAS2, ITGAM, PIK3C3, PTPN4, PTPN11, RPS27A, TAB2, BTRC, APP, S100A1, ECSIT, IKBKE, IRAK2, PELI2, MYD88, MAPK7, MAPK11, MEF2A, RPS6KA2, CD14, UBE2V1, MAPKAPK2, CTSK, FGA, MAPK1, MAPKAPK3, HSP90B1, MAP2K1, TAB1, SARM1, NFKBIB, TBK1, MAPK3, CTSV, BTK, CREB1, TLR4, FGB, SIGIRR, FADD, MAPK9, NFKB1, UNC93B1, JUN, RIPK1, TLR6, EEA1, RPS6KA3, MAPK8, CASP8, BIRC2, PLCG2, IRAK4, S100B, UBE2D1, PPP2R1B, CTSL, MAP3K8, IRAK3, DUSP7, IRF3, SOCS1, SAA1, DUSP4, CD180, IRAK1, IKBKG, TLR5, MAPK14, S100A8, PPP2R1A, MAP2K7, TLR1, UBE2D2, UBB, IRF7, TLR2, TAB3, APOB, VRK3, HMGB1, SKP1, NOD1, TLR9, TNIP2, NFKBIA, ITGB2, ATF2, CD36, TLR7, TLR10, SFTPA2, RIPK2, TICAM1, TRAF6, ELK1, MAP2K3, MAPK10, S100A12, LY96, LGMN, CHUK, S100A9, UBA52, RPS6KA1, RIPK3, TANK, PELI1, DNM1, LY86, RELA, PPP2R5D, PIK3R4, TIRAP, BPI, NFKB2, MAP3K1, DNM2, MAP2K6, MAP3K7, UBE2D3, RBSN, NOD2, TICAM2, BIRC3, LBP, MAP2K4, DNM3, PELI3, DUSP6, AGER

Column: mmc6.xlsx-NOD2-RefCDS_Gene
Genes (35): TAB1, TAB3, MAP2K6, MAPK14, TAB2, ITCH, CARD9, TNFAIP3, RPS27A, CASP9, UBA52, MAP3K7, UBE2N, UBC, UBE2V1, NOD2, IRAK2, IRAK1, MAPK11, CYLD, CASP1, CASP8, IKBKB, BIRC2, TRAF6, MAPK13, IKBKG, BIRC3, CHUK, CASP4, CASP2, MAPK12, NOD1, UBB, RIPK2

Column: mmc6.xlsx-UPR-RefCDS_Gene
Genes (92): NFYA, IGFBP1, SYVN1, TATDN2, NFYB, CXXC1, HSPA5, EXOSC3, ERN1, EXOSC8, MBTPS2, CREB3, DIS3, EXTL3, EXOSC5, CEBPG, HSP90B1, KLHDC3, CCL2, EXOSC9, ACADVL, HERPUD1, DNAJC3, KDELR3, ATF3, EXOSC4, CREB3L1, YIF1A, ATP6V0D1, CXCL8, SRPRB, XBP1, DNAJB11, ARFGAP1, CEBPB, EXTL1, DCP2, HYOU1, DCTN1, DCSTAMP, EXOSC2, GSK3A, TLN1, KHSRP, EIF2S1, SSR1, EIF2S2, MBTPS1, SEC31A, ZBTB17, DDIT3, PPP2R5B, TSPYL2, CREB3L3, PDIA6, ATF4, SULT1A3, TPP1, ADD1, SRPRA, EXTL2, CALR, ASNS, EXOSC7, CREBRF, GFPT1, PARN, IL25, ATF6, CTDSP2, PREB, CREB3L4, EDEM1, CUL7, EXOSC1, EXOSC6, WFS1, LMNA, HDGF, SERP1, GOSR2, PLA2G4B, NFYC, CREB3L2, WIPI1, EIF2S3, PDIA5, SHC1, DNAJB9, FKBP14, EIF2AK3, DDX11

Column: mmc6.xlsx-Autophagy-RefCDS_Gene
Genes (94): SLC38A9, ATG9B, TSC2, BECN1, PIK3C3, TOMM6, UVRAG, MAP1LC3A, TOMM40, FUNDC1, MTMR14, LAMTOR4, ATG10, PRKAG3, MFN2, CHMP4B, CHMP7, WDR45B, PRKAB1, WIPI1, RRAGA, TOMM20, SQSTM1, PRKAA1, WIPI2, RPTOR, ATG3, RHEB, LAMTOR2, TSC1, TOMM7, DYNLL1, ULK1, UBA52, CHMP2A, ATG7, GABARAPL2, MFN1, ATG4B, PLIN3, MLST8, ATG4C, PRKAB2, UBC, DYNLL2, PLIN2, ATG101, MTMR3, ATG14, HSPA8, CSNK2A1, PIK3R4, CHMP4A, CSNK2B, ATG9A, SRC, VDAC1, ATG16L1, TOMM70, UBB, ATG5, ATG4D, ATG13, RRAGB, TOMM22, LAMTOR3, RRAGD, LAMTOR5, CSNK2A2, PINK1, MTOR, PRKAG1, LAMTOR1, RPS27A, MTERF3, WDR45, PRKAA2, AMBRA1, PRKN, RB1CC1, ATG12, PRKAG2, CHMP3, MAP1LC3C, CHMP4C, CHMP2B, GABARAP, PGAM5, RRAGC, MAP1LC3B, GABARAPL1, TOMM5, CHMP6, ATG4A

Column: mmc6.xlsx-Epi_junc-RefCDS_Gene
Genes (65): PALS1, CADM3, CDH12, NECTIN2, PVR, CDH10, CDH3, ANG, CLDN2, CTNND1, CLDN17, CLDN9, CLDN11, SDK2, CDH1, CADM2, CDH2, CLDN1, CLDN15, CLDN22, CDH5, CLDN5, AFDN, CLDN16, CLDN8, CTNNA1, CRB3, CDH4, F11R, SDK1, ACTG1, CDH7, CLDN7, PARD6B, CDH11, CDH24, CLDN3, CLDN19, PRKCI, CLDN14, CLDN12, CLDN6, CLDN20, CDH15, CLDN4, PARD6G, NECTIN4, CDH18, CDH13, CDH8, PARD6A, PATJ, CLDN10, CDH17, ACTB, CADM1, JUP, CLDN18, CLDN23, PARD3, NECTIN3, CDH6, CTNNB1, CDH9, NECTIN1

Column: mmc6.xlsx-Epi_junc-Reactome_Alias
Genes (6): NECTIN2, NECTIN1, PATJ, NECTIN3, NECTIN4, AFDN

Column: mmc6.xlsx-PIP3_AKT-RefCDS_Gene
Genes (263): CBX6, PSMD9, MLST8, FGF6, PSMD1, PPP2R1B, FGFR3, EZH2, PSMC1, AKT1S1, STUB1, PSMD10, MTA3, PSMD13, PDGFRA, FGF2, RHOG, FGF19, PSMD7, MBD3, KIT, TRAF6, HDAC5, UBC, PTPN11, PSMF1, NRG3, PSMA7, MAPK3, PIK3R2, AGO1, FGF23, PDGFA, GATAD2B, PDGFB, CHD4, THEM4, EGF, UBA52, FGFR4, MOV10, BMI1, TNKS, BAD, PIK3CA, OTUD3, XIAP, FOXO6, CREB1, IRS1, EGR1, EED, PSMB10, PSMB8, FGF17, PSMC2, FOXO4, PSMC6, PSME3, PSMB1, BTC, PSMA5, KLB, CDKN1A, SUZ12, FOXO3, PSMA6, RAC2, FGF4, CDKN1B, RICTOR, IER3, RRAGC, PIK3CD, RING1, CD86, MAF1, HDAC1, HGF, EREG, AGO3, NR2E1, PPP2R5C, TGFA, PPP2R5A, TRIB3, PIP5K1C, GATAD2A, SNAI1, CSNK2A1, SLC38A9, GSK3A, TRAT1, RNF2, RPS6KB2, MYD88, PSMA3, NRG4, TSC2, MET, ESR1, USP13, MTA1, CD28, PSMB5, NR4A1, IL33R, FGF8, NEDD4, PSMB9, MTOR, MAPKAP1, RPS27A, HBEGF, FRS2, AREG, PPP2R5D, ATN1, PSMA8, GSK3B, LAMTOR2, PPP2R5B, SRC, FGF20, PSMD14, PIK3CB, USP7, IL1RAP, HDAC3, PSMA1, FGFR1, MECOM, PSMC5, FRK, KL, CBX2, IRS2, PIP4K2C, PSMB11, SNAI2, AGO4, VAV1, NRG2, CD19, SALL4, PSMC4, EGFR, CASP9, TNKS2, PSMD4, LAMTOR5, EPGN, PSMC3, FGF10, PHLPP1, RBBP4, MAPK1, JUN, PHC3, AKT1, PPP2R5E, NRG1, RRAGD, MDM2, ERBB4, KDM1A, HDAC2, CHUK, TNRC6B, ERBB2, PML, PPP2CB, FYN, MKRN1, PIK3R1, RAC1, PDGFRB, PIP4K2B, WWP2, FOXO1, CBX4, PIP5K1B, PSME4, PSMD3, INSR, PPARG, PDPK1, LAMTOR3, AGO2, MTA2, ATF2, CSNK2A2, RRAGA, IRAK1, AKT3, TP53, PSMB6, RRAGB, PSMD6, PSME1, FGF18, PSME2, PSMB2, AKT2, ESR2, RCOR1, PSMB3, STRN, PHC1, FGF22, TNRC6C, PIP5K1A, LAMTOR4, TNRC6A, REST, CBX8, INS, IL33, FGF3, FGF5, PIP4K2A, RNF146, SEM1, PSMA4, CD80, PSMD8, LCK, ERBB3, PHLPP2, CSNK2B, FGF7, KITLG, GRB2, RPTOR, RHEB, PPP2CA, PSMD5, PSMD2, CHD3, SCMH1, FGF9, PSMB7, HDAC7, PREX2, PIK3R3, PSMD11, LAMTOR1, IRAK4, PSMA2, ICOS, PTEN, PPP2R1A, PSMB4, PIK3AP1, FGF1, PRR5, TRIM27, PSMD12, PHC2, GAB1, RBBP7, FGFR2, UBB

Column: mmc6.xlsx-Colorectal_Cancer-Gene
Genes (28): BRAF, ATM, TCF7L2, B2M, ZFP36L2, TP53, MLH1, SMAD4, ARID1A, PIK3R1, TGIF1, PTEN, BMPR2, HLA-C, RNF43, MAP2K4, KRAS, AMER1, HLA-B, HLA-A, CD58, ACVR1B, PIK3CA, FBXW7, TAP2, APC, SOX9, NRAS

Column: mmc6.xlsx-Any_Cancers-Gene
Genes (369): WHR1, TSC1, QKI, DAXX, RET, RASA1, CHD4, FGFR1, MAP2K7, H1-4, NF1, TSHR, BRD7, CDK12, SMAD4, ING1, SRC, KLHL8, PPP6C, RACGAP1, ERG, NRAS, B2M, CNBD1, AJUBA, ARHGAP35, H2BC5, PDSS2, ATP1A1, CMTR2, ELOC, RPL10, HLA-B, SH2B3, ZFP36L1, SMARCA4, CDC27, ERBB3, TNF, SOCS1, AXIN1, MUC6, PIK3R1, KRAS, RXRA, DIS3, TOP2A, SMAD2, ATP2B3, RPS15, TTLL9, ATP1B1, TBC1D12, TENT4B, ZBTB7B, ARID2, H3C2, RHEB, ACVR2A, HLA-A, GPS2, PSG4, CIC, MLH1, KDM5C, IKZF1, SRSF2, BMPR2, CD58, KMT2A, CCDC6, NIPBL, PPM1D, KMT2B, NF2, CSDE1, BRCA1, TCF7L2, SELP, FOXL2, GATA1, TYRO3, U2AF1, ZRSR2, RBM10, OR52N1, ESR1, H4C5, CCND1, CDKN1B, KLF5, SOX17, FOXA1, ZFX, ABL1, BIRC3, CCDC120, MYOCD, BRAF, CD79B, CUL4B, FUBP1, SMC3, HNF1A, SMTNL2, ZNF620, TBX3, MAP3K1, ERCC2, MAP2K2, AZGP1, CRLF2, TNFRSF14, WASF3, TIMM17A, ALK, GAGE12J, KRT5, EIF2S2, MPL, PCBP1, FBXW7, GTF2I, PLCG1, ACVR1B, CTNNA1, XIRP2, IDH1, CDC73, TP53, MAP2K1, FLT3, ASXL1, CDKN2C, TRAF3, APOL2, SPOP, KDM6A, PIK3CA, VCF1, IPO7, EPS8, RAC1, EEF1A1, ZFP36L2, PTCH1, CD79A, PDAP1, SMARCB1, MYOD1, KDR, ACVR1, NCOR1, KIT, KCNJ5, SGK1, KEL, NTRK3, STAG2, ZNF800, PHOX2B, JAK3, ZNF750, RPL5, PRDM1, EIF1AX, GATA2, PPP2R1A, NOTCH2, POLE, RHOA, ACVR2B, MGA, RPS6KA3, CDKN2A, RIT1, FLG, TRIM23, CDH1, IL7R, CASP8, RUNX1, SETD2, CDH10, INTS12, CBL, SPEN, NT5C2, CREBBP, APC, OR4N2, POT1, SLC4A5, TENT5C, BCOR, GNA11, HOXB3, NPM1, POU2F2, TCF12, FOSL2, UBR5, H3-3B, RB1, COL2A1, BRCA2, KEAP1, OR4A16, KMT2D, STAT3, HLA-C, POU2AF1, JAK2, ATM, CDKN1A, DNM2, ERBB2, AKT1, ARHGAP5, TSC2, TET2, ARID1A, TRAF7, CSF3R, SPTAN1, CYLD, CARD11, CD70, ZMYM3, TERT, MEN1, CBFB, GNA13, GNB1, OMA1, LATS2, FRMD7, ZNF471, NUP210L, GATA3, STX2, STAT5B, IRF4, CIMIP2A, ALPK2, SLC44A3, NBPF1, PTPN11, MET, EGFR, AMER1, EPAS1, MUC17, ETNK1, BCLAF1, XPO1, DICER1, RPS2, CTNNB1, PBRM1, SMC1A, WT1, UPF3A, RNF43, CDK4, PSIP1, MSH6, MTOR, RREB1, RAD21, H1-2, PRKAR1A, MAX, FBXO11, TGIF1, HRAS, IDH2, CUX1, SLC26A3, SMO, DDX5, BAP1, CUL3, SOX9, KANSL1, MSH2, TCP11L2, ARID5B, ELF3, SF3B1, FOXA2, SLC1A3, BHMT2, SETBP1, GNPTAB, ZBTB20, KMT2C, NOTCH1, CSF1R, ARID1B, DDX3X, RPL22, STK11, ADNP, CEBPA, CNOT3, AXIN2, H3-3A, ZNRF3, PDYN, SNX25, FAT1, EML4, EPHA2, IKBKB, CACNA1D, RHOB, ALB, TG, C3orf70, CD1D, TBL1XR1, TGFBR2, OTUD7A, ITGB7, MAP2K4, NSD1, JAK1, EZH2, MYD88, LCTL, DNMT3A, MED12, DIAPH1, VHL, MPO, PAX5, FGFR2, KLF4, PTEN, GNAQ, CIB3, MED23, ITPKB, TNFAIP3, GNAS, CHD8, ATRX, PTPRB, ZFHX3, NTN4, COL5A1, CBLB, FOXQ1, EP300, PHF6, TDRD10, ACO1, LZTR1, FGFR3, SUFU, CALR, CTCF, COL5A3, MXRA5, GUSB, PDGFRA, NFE2L2, IL6ST

Column: mmc6.xlsx-Monogenic_IBD-Gene
Genes (16): IL10RA, GUCY2C, TTC7A, PLCG2, SLC9A3, TRIM22, XIAP, SLCO2A1, EPCAM, FERMT1, TGFBR1, IL10, STAT3, STAT1, COL7A1, TGFBR2

Column: mmc4.xlsx-A_TCGA_hotspots-Unnamed_4
Caption: we searched for mutations occurring in canonical mutation hotspots from the Cancer Genome Atlas (**Table S4**)  Table S4. Driver Mutations, Related to Figure 6(A) Canonical hotspot mutations in the Cancer Genome Atlas. (B) Putative drivers (superset of putative cancer drivers) found in cases and controls. List includes mutations found in genes with dN/dS > 1, loss-of-function mutations in known colorectal cancer genes and missense mutations occurring in canonical mutation hotspots associated with cancer development in the Cancer Genome Atlas. (C) Results of association analyses between putative cancer drivers and mutation burden and signature exposure
Genes (237): PALB2, NTRK3, COL2A1, RNF213, KIT, MAP2K1, DDX3X, IRF4, PAX5, UBR5, CBFA2T3, HERPUD1, XPO1, TP63, BCL9, MLLT6, RAF1, IL7R, KRAS, HLA-A, CDK12, AKT2, SMARCA4, SMAD3, CUX1, CIC, KDR, MAML2, IDH2, WAS, H3C2, MAX, H3-3A, CCDC6, WDCP, IKBKB, FAT4, AKT1, NUMA1, WIF1, PTPN11, ASXL1, ZFHX3, PRRX1, TGFBR2, AFF3, KAT6B, ARID2, RPL5, GRIN2A, NOTCH1, RAP1GDS1, ARID1A, P2RY8, CASP8, EP300, KMT2C, PTPRT, ERCC3, SMAD2, ATR, GNAQ, NRAS, HRAS, NACA, BCOR, BCL9L, ERBB3, ROS1, MLLT3, WRN, CIITA, NFE2L2, NCOA2, KDM5A, PRKACA, PRDM1, CARD11, H3-3B, MYOD1, RSPO3, ZBTB16, RHOA, JUN, PREX2, RUNX1T1, FGFR2, DAXX, MAP2K2, MTOR, CANT1, IDH1, TRRAP, PTPRK, AR, KDSR, EPAS1, KMT2A, LRP1B, GNAS, STAG2, OLIG2, PLCG1, NR4A3, PTEN, CREBBP, KMT2D, TP53, FOXL2, AMER1, CYLD, MYC, SFPQ, NF1, KEAP1, PDE4DIP, SRGAP3, DNAJB1, ZNF384, KLF6, SF3B1, PRKAR1A, NCOR2, PAX3, ERCC2, BCR, TRAF7, FGFR3, PIK3CA, PBRM1, ERBB2, TNFRSF14, CDH11, SS18L1, JAK1, ATM, NUP98, MN1, ZNF521, EGFR, MECOM, SPOP, NSD1, U2AF1, SMARCB1, TPR, KNL1, BCL3, AXIN1, STAT3, CNOT3, RECQL4, MET, PTPRB, POT1, FGFR1, MYO5A, MEN1, NONO, LZTR1, ARID1B, HIP1, SETBP1, CACNA1D, NF2, FIP1L1, FAT1, MYH9, TET1, RB1, PTPRC, STK11, TRIM33, ABL1, LSM14A, FLT3, CBFB, SMO, TCF12, QKI, PPFIBP1, CDH1, PPP6C, FCGR2B, SDHA, TBX3, BRIP1, TBL1XR1, EZH2, ACVR2A, SETD2, DNMT3A, SMAD4, USP8, CDK4, MYH11, PIK3R1, MDM2, STAT6, PRDM16, ELN, NRG1, RAC1, RPL10, FBXW7, ATRX, NFATC2, PPP2R1A, KDM6A, VHL, FUS, DEK, NOTCH2, PTCH1, BAP1, GNA11, HOXA9, DICER1, DROSHA, AXIN2, ERBB4, TSC2, CHEK2, CHD4, CBL, RET, CTNNB1, B2M, APC, GMPS, BRAF, AFF4, HIF1A, RABEP1, KIF5B, MED12, RANBP2

Column: mmc4.xlsx-B_Driver_candidates-Unnamed_6
Genes (28): FBXW7, TP53, APC, HNRNPF, CCDC88A, STAG2, NOS2, KRAS, NFKBIZ, ERBB3, TAF1L, ETV6, BCOR, IL17RA, ERBB2, ZC3H12A, PIGR, PIK3CA, ZFP36L2, SMAD2, ATM, SOX9, ARID1A, RNF43, AXIN2, BCORL1, BRAF, SMAD3

Column: mmc5.xlsx-B_Comparison_of_drivers-Supplementary_Table_6B_Comparison_of_positively_selected_genes_in_IBD_and_controls
Caption: there any evidence of selection of PIGR or ZC3H12A mutants in the normal colon (**Table S5**)  Table S5. Results of the dNdS Analyses, Related to Figure 6(A) Mutation counts and gene-level dNdS results for the IBD cohort. (B) Comparison of positive selection in healthy and the IBD-affected colon. (C) Results of pathway-level dNdS for missense and truncating mutations for the 15 pathways in Table S6 linked with IBD or colorectal cancer. Results are shown for UC, CD and controls. (D) Mutations in genes in the IL-17 signaling pathway. (E) Mutations in the toll-like receptor signaling pathway. (F) Restricted hypothesis testing of genes reported to be under positive selection in Kakiuchi et al. (2020)
Genes (6): AXIN2, STAG2, FBXW7, ZC3H12A, PIGR, ARID1A

Column: mmc5.xlsx-F_RHT_of_genes-Supplementary_Table_6F_Restricted_hypothesis_testing_of_potentially_selected_genes_in_the_IBD_cohort
Genes (13): ARID1B, NFKBIZ, ETV6, BCORL1, IL17RC, KRAS, BCOR, TP53, IL17RA, TRAF3IP2, RNF43, HNRNPF, NOS2

Column: mmc3.xlsx-C_CNVs-Unnamed_6
Caption: changes, somatic retrotranspositions, and aneuploidies affecting whole chromosomes or chromosome arms (Tables S2 and **S3**)  Table S3. Mutation Catalogs, Related to Figures 3 and 6(A) All coding substitutions and indels in the IBD cohort. (B) All coding substitutions and indels in the control cohort. (C) All copy number variants called in both the IBD and control cohort. (D) Somatic retrotranspositions called in the IBD cohort. (E) Somatic retrotranspositions called in the control cohort
Genes (61): MBNL1, NLGN4X, PTPRD, TENM2, PARD3B, TUT7, ATF7IP, VPS41, MACROD2, CFTR, ABCD3, FAM81A, PIK3R1, PRKN, PTK2, SASH1, ZNF670, VXN, UBA6, MAML1, HM13, CFAP69, MON1A, NOX4, RABGAP1L, PXDNL, TAFA1, NRG3, IMMP2L, MICOS10-NBL1, SDK1, UTP25, DPPA3, YBX3, ZNF804A, CAMK1D, LIMA1, RIMS2, MCF2L, AGBL4, ANKS1B, ADGRL3, FKBP5, KAZN, ST20-MTHFS, CEP128, NPFFR1, CDH2, TANC1, RBAK, CUX1, CCSER1, PDE4D, PUDP, PARVA, FBXL17, PAQR8, ZFHX3, HAT1, PCDH15, ZNF600

Column: mmc3.xlsx-C_CNVs-Unnamed_7
Genes (65): CEP128, ABCD3, FBXL17, CDK14, PLCXD3, RNF130, STS, RBAK, LIMA1, DPPA3, MICOS10-NBL1, PPP5C, TENM2, ST20-MTHFS, NRG3, UBA6, PARD3B, DNAH5, CCSER1, CAMK1D, ZFHX3, ANKS1B, VPS41, PRKN, SASH1, PCDH15, KLHDC10, HM13, NRAP, HAT1, CUX1, MALRD1, ADGRL3, PIK3R1, MACROD2, CDH2, MYBL1, PDE4D, NOX4, MCF2L, FAM81A, TANC1, TUT7, CFTR, SDK1, SYT14, AGBL4, FKBP5, YBX3, ZNF804A, ELP3, SEL1L3, NLGN4X, KAZN, TAFA1, IMMP2L, RBM6, RIMS2, NPFFR1, PARVA, PTPRD, ATF7IP, RABGAP1L, PTK2, PXDNL

Column: mmc3.xlsx-D_RTs_IBD-Unnamed_4
Genes (42): DGKI, ITIH2, OPCML, ADCY8, DAB1, LRGUK, BTBD9, ADGRL3, GRIN2A, SIM1, CNBD1, LRRK2, ETV6, LRCH2, SLC26A9, CLSTN2, CNTNAP5, SIDT1, TBC1D1, RELN, FAM110B, NRG1, LYRM4, FGF14, AR, GPR180, SLC16A7, ARPP21, KLHL5, HS6ST3, FBXL17, METTL25, FSHR, GRM5, SGCZ, DOK6, FRY, CACNB4, DCBLD1, FLT1, ALCAM, PDE10A

Column: mmc3.xlsx-D_RTs_IBD-Unnamed_7
Genes (18): PRKN, SPATA6L, CNTN4, CTNNA3, MAGI2, CDH9, BRINP3, CNTN3, XXYLT1, CNTNAP5, PCDH15, CHSY3, GRM3, THSD7A, SP3, PLA2G4A, NLGN1, COL24A1

Column: mmc3.xlsx-E_RTs_CTRL-Unnamed_7
Genes (6): MKLN1, PHACTR1, CPNE4, ATRNL1, NRG1, SOX5
